Paper: PMC3628758
Gene lists read by software from the paper's tables and supplementary files (Rummagene). Names were converted to human gene symbols, whatever the organism studied; row order is not kept.

Column: v1.xml-Table_3-Gene
Genes (20): HLA-C NOX5 EPHX2 BAG6 HLA-DQA1 TLR3 PTGES CCR3 NFKB1 ITGAL MICA HLA-DRA AADAT SLC11A1 GC HLA-G TERT ENO1 MICB HLA-B
